Paper: PMC4959253
Gene lists read by software from the paper's tables and supplementary files (Rummagene). Names were converted to human gene symbols, whatever the organism studied; row order is not kept.

Column: pone.0159355.s017.xls-plasma_DNA-Gene_Symbol
Caption: in Table 4. The annotation results of the five cases can be seen in S8–**S12**  Annotation of variants detected in gene of interest in plasma sample of control case 2.(XLS)  Click here for additional data file
Genes (12): ALPL, BMP1, COL11A1, COL1A1, COL1A2, COL2A1, CRTAP, DYNC2H1, FGFR3, FLNB, NEK1, SLC26A2

Column: pone.0159355.s017.xls-foetal_gDNA-Gene_Symbol
Genes (11): ALPL, BMP1, COL11A1, COL1A1, COL1A2, COL2A1, CRTAP, DYNC2H1, FGFR3, FLNB, SLC26A2

Column: pone.0159355.s017.xls-maternal_gDNA-Gene_Symbol
Genes (11): BMP1, COL11A1, COL1A1, COL1A2, COL2A1, CRTAP, DYNC2H1, FGFR3, FLNB, NEK1, SLC26A2

Column: pone.0159355.s017.xls-paternal_gDNA-Gene_Symbol; pone.0159355.s015.xls-plasma_DNA-Gene_Symbol; pone.0159355.s015.xls-feotal_gDNA-Gene_Symbol
Genes (12): ALPL, BMP1, COL11A1, COL1A1, COL1A2, COL2A1, CRTAP, DYNC2H1, FGFR3, FLNB, SLC26A2, TRIP11

Column: pone.0159355.s014.xls-plasma_DNA-Gene_Symbol; pone.0159355.s014.xls-foetal_gDNA-Gene_Symbol; pone.0159355.s014.xls-maternal_gDNA-Gene_Symbol; pone.0159355.s016.xls-paternal_gDNA-Gene_Symbol
Caption: Annotation of variants detected in gene of interest in plasma sample of case 2.(XLS)  Click here for additional data file
Genes (13): ALPL, BMP1, COL11A1, COL1A1, COL1A2, COL2A1, CRTAP, DYNC2H1, FGFR3, FLNB, NEK1, SLC26A2, TRIP11

Column: pone.0159355.s014.xls-paternal_gDNA-Gene_Symbol
Caption: Annotation of variants detected in gene of interest in plasma sample of case 2.(XLS)  Click here for additional data file
Genes (11): ALPL, BMP1, COL11A1, COL1A1, COL1A2, COL2A1, DYNC2H1, FGFR3, FLNB, NEK1, SLC26A2

Column: pone.0159355.s015.xls-maternal_gDNA-Gene_Symbol
Caption: Annotation of variants detected in gene of interest in plasma sample of case 3.(XLS)  Click here for additional data file
Genes (10): COL11A1, COL1A1, COL1A2, COL2A1, CRTAP, DYNC2H1, FGFR3, FLNB, SLC26A2, TRIP11

Column: pone.0159355.s015.xls-paternal_gDNA-Gene_Symbol
Caption: Annotation of variants detected in gene of interest in plasma sample of case 3.(XLS)  Click here for additional data file
Genes (13): ALPL, BMP1, COL11A1, COL1A1, COL1A2, COL2A1, CRTAP, DYNC2H1, FGFR3, FLNB, NEK1, PPIB, SLC26A2

Column: pone.0159355.s013.xlsx-plasma_DNA-Gene_Symbol; pone.0159355.s013.xlsx-foetal_gDNA-Gene_Symbol
Caption: in Table 4. The annotation results of the five cases can be seen in **S8**  Annotation of variants detected in gene of interest in plasma sample of case 1.(XLSX)  Click here for additional data file
Genes (11): ALPL, COL11A1, COL1A1, COL1A2, COL2A1, CRTAP, DYNC2H1, FGFR3, FLNB, P3H1, SLC26A2

Column: pone.0159355.s013.xlsx-maternal_gDNA-Gene_Symbol
Caption: in Table 4. The annotation results of the five cases can be seen in **S8**  Annotation of variants detected in gene of interest in plasma sample of case 1.(XLSX)  Click here for additional data file
Genes (9): ALPL, COL11A1, COL1A1, COL1A2, COL2A1, CRTAP, DYNC2H1, FLNB, SLC26A2

Column: pone.0159355.s013.xlsx-paternal_gDNA-Gene_Symbol
Caption: in Table 4. The annotation results of the five cases can be seen in **S8**  Annotation of variants detected in gene of interest in plasma sample of case 1.(XLSX)  Click here for additional data file
Genes (11): COL11A1, COL1A1, COL1A2, COL2A1, CRTAP, DYNC2H1, FGFR3, FLNB, P3H1, SLC26A2, TRIP11

Column: pone.0159355.s016.xls-plasma_DNA-Gene_Symbol
Caption: Annotation of variants detected in gene of interest in plasma sample of control case 1.(XLS)  Click here for additional data file
Genes (11): ALPL, COL11A1, COL1A1, COL1A2, COL2A1, CRTAP, DYNC2H1, FLNB, NEK1, SLC26A2, TRIP11

Column: pone.0159355.s016.xls-foetal_gDNA-Gene_Symbol
Caption: Annotation of variants detected in gene of interest in plasma sample of control case 1.(XLS)  Click here for additional data file
Genes (12): ALPL, COL11A1, COL1A1, COL1A2, COL2A1, CRTAP, DYNC2H1, FGFR3, FLNB, NEK1, SLC26A2, TRIP11

Column: pone.0159355.s016.xls-maternal_gDNA-Gene_Symbol
Caption: Annotation of variants detected in gene of interest in plasma sample of control case 1.(XLS)  Click here for additional data file
Genes (11): ALPL, COL11A1, COL1A1, COL1A2, COL2A1, CRTAP, DYNC2H1, FGFR3, FLNB, NEK1, SLC26A2
